Source: Rummagene, which extracts columns of genes from supplementary tables. Genes are given as human symbols even where the study used another organism, and not in the table's order.

Genes (17): TUB, TRIOBP, EYA4, PHLDB1, TMPRSS9, CCDC68, TMEM207, LMX1A, MMP2, CLRN2, ARHGEF28, KLHDC7B, CTBP2, NID2, TMEM213, GRB10, SYNJ2
Column: fneur-13-876165.nxml--Unnamed_1
Caption: was unlikely. A total of 18 SNPs included in our analysis are shown in **Table 1**  The characteristics of eighteen SNPs and their genetic associations with HI and fallsCTBP2GRB10TMPRSS9CLRN2ARHGEF28NID2KLHDC7BTMEM213TMEM207TUBTRIOBPPHLDB1SYNJ2CCDC68AC007879.2LMX1AMMP2EYA4

Paper: PMC9082948
